Paper: PMC5325348
Gene lists read by software from the paper's tables and supplementary files (Rummagene). Names were converted to human gene symbols, whatever the organism studied; row order is not kept.

Column: oncotarget-07-63082-s001.docx-0-Unnamed_0
Caption: general characteristics of patients with and without ECE are shown in Table 1 and **Supplementary Table S1**
Genes (24): SMARCB1, PTPN11, ATM, VHL, CTNNB1, MLH1, RET, PDGFRA, ERBB2, NPM1, FGFR2, PTEN, SRC, IDH1, AKT1, CDH1, RB1, STK11, FBXW7, FGFR1, APC, NOTCH1, FLT3, NRAS

Column: oncotarget-07-63082-s001.docx-2-Unnamed_4
Caption: general characteristics of patients with and without ECE are shown in Table 1 and **Supplementary Table S1**
Genes (37): MLH1, BRAF, HRAS, IDH1, NRAS, ABL1, PDGFRA, PIK3CA, NPM1, FGFR3, KIT, PTEN, PTPN11, RET, FLT3, APC, RB1, VHL, EGFR, NOTCH1, FGFR2, CDH1, CDKN2A, CTNNB1, STK11, KDR, ERBB4, FBXW7, SMO, FGFR1, MET, SMAD4, AKT1, ERBB2, SRC, SMARCB1, ATM
